Gene lists read by software from the paper's tables and supplementary files (Rummagene). Names were converted to human gene symbols, whatever the organism studied; row order is not kept.

Genes (44): ABCD2 C12orf42 CACNA1E CLDN16 CLMB CSPG5 CUX2 CYSLTR1 EVC FCRL4 GABRA5 GBP4 GLUL GRIK4 HSPA12A INAVA INSC JPH4 MAP2 MYEF2 MYO1F MYO3B NR5A2 PAK3 PIK3R6 PLD1 PRRT1B PYGO1 RASSF4 SCN2A SERPINB6 SHROOM2 SHROOM3 SLCO2B1 SPTA1 SPTLC3 ST3GAL6 TBKBP1 TMEM163 TMEM273 TRIB3 TSPAN15 YIPF6 ZNF496
Column: ebm-250-10533.nxml-TABLE_3-GeneID; ebm-250-10533.nxml-TABLE_3-Gene_name

Genes (42): ABCA2 ACY3 AICDA AKT3 ALOX5 APOBEC3B BANF2 BEST1 CCDC110 CR1 CRIP3 DEF8 DLG3 EIF4EBP1 ENAM FNDC1 FOLR2 GATM GJC1 GNRH1 GPX7 H2AJ IL4R KLF15 KLHDC7B LCK LPP MEIS1 NEBL NIBAN3 NLRP4 NPAS3 NRBP2 NUGGC PRELP PRR22 RASAL1 SCML2 SHANK2 STOM UNC5C ZNF385B
Column: ebm-250-10533.nxml-TABLE_4-GeneID; ebm-250-10533.nxml-TABLE_4-Gene_name

Paper: PMC12568449
